Source: Rummagene, which extracts columns of genes from supplementary tables. Genes are given as human symbols even where the study used another organism, and not in the table's order.

Genes (10): ADAM8, MMP2, ADAM10, ADAM9, MMP3, ADAM17, MMP9, MMP8, ADAM12, MMP13
Column: v1.xml-Table_1-Unnamed_0

Paper: PMC3232457
